Paper: PMC4987654
Source: Rummagene, which extracts columns of genes from supplementary tables. Genes are given as human symbols even where the study used another organism, and not in the table's order.

Column: srep31355-s5.xls-Table_S3-Unnamed_3
Caption: Supplementary Table 3
Genes (162): TRAF3, BSN, SCRT1, MAPK8IP1, MESD, RAB39A, TMEM198, CAMKV, DISP2, RAP1GAP, BICD2, SLC16A9, BICDL1, VSTM2L, GDAP1, SYT7, MAPK8IP2, ZW10, SRRM3, CELF4, PCNX3, KCNK12, PHYHIPL, SYT2, HPCA, GPR158, PAX5, L1CAM, GPRIN1, SEZ6L2, SLC5A5, EMILIN2, CARMIL3, PTPRN2, VSTM2A, KCNC3, SNAI2, NELL2, CHGB, HABP4, GNG4, RIMS2, ACTL6B, MED11, POU4F2, MADD, NES, PPP1R9A, CDK5R2, OGFR, SARM1, STMN2, ZNF587B, SLC68A1, SVOP, PDE8A, FSTL4, ADAM15, PLEKHG4, SLC6A17, SYT14, SYN1, BEX1, TUBB3, MTCL3, DRD2, APLP1, AMER3, NEFM, ANK1, KREMEN2, KCNC1, ALPL, SMPD3, RUNDC3A, GRM2, GABRD, OGDHL, HIC1, AP3B2, STMN3, HSDL2, CACNA1B, STX12, GOLGA7B, STXBP5L, ANKRD13B, FSTL5, CPLX1, HCN3, RTN2, SLC33A1, CEP15, NFASC, PSD, CRMP1, SPTBN4, ZNF267, SLC39A3, ELOVL2, DISP3, CHGA, CARMIL2, SLC8A2, INA, NCAN, SNAP25, TPM4, ACSL6, FBXO41, ZNF589, ARHGEF9, KCNH4, SYP, TMEM179, PRUNE2, RAB11FIP4, SPIRE2, SCG3, GNAO1, SLITRK1, KCNB1, PHF21B, CPLX2, NPTX2, UNC5A, PGBD5, FGFR3, ASPHD1, G3BP2, CELSR3, CELF3, CAMK2N2, CASP7, DLGAP3, SETD7, SCN3B, CPNE4, PDZD4, ZCCHC3, ZNF616, ZBTB5, FGF12, SCN8A, SCAMP5, TMEM121B, MMP24, NOLC1, GANAB, NALF1, NUDCD3, JPH3, GABBR2, TMEM145, CABP1, TMEM151A, VGF, HRH3, UNC13A, ATP1A3, PRSS12, RAB3C

Column: srep31355-s6.xls-Sheet5-Unnamed_11
Caption: Supplementary Table 4
Genes (197): SEC24C, DEPTOR, CACNA1H, GPR176, PTPRK, DYM, PTGR3, MED12, COL14A1, RAB3C, IGSF21, CNKSR3, RDX, KIAA0513, TTPAL, TRIP12, GOLIM4, LAMC1, PLRG1, LACTB, SHB, SYT1, DPYD, FMO4, ZBTB17, GPAM, PIGN, MBD1, AMMECR1, TTLL1, SNX29, MEIOC, TLL1, OSBPL10, NIPAL3, RBM45, ZKSCAN4, CUX2, SORBS1, NNT, RFX3, TNIK, MET, RB1, MAP3K4, NUP160, TTF2, EFR3A, PARP4, TAOK3, MMS19, METTL25B, COL4A5, ARID3A, RNFT1, DLX5, TRADD, LAMA4, RELCH, TCF24, NEMP1, DNAJB4, PTPRG, FAM120A, TMEM54, DNMT3B, SRGAP2, KIF21A, FAM114A2, TMEM216, EPB41, TRIM44, FCHO1, MTREX, SLITRK3, SLMAP, ZMYM4, ISG20L2, AGPS, FITM2, GIPC3, OXCT1, MIPOL1, MRM1, ANKIB1, CDC42BPB, ICAM5, GPC6, FAM241A, DENND4A, LBX1, NES, ADCY9, PXK, DIP2A, HDAC1, MAP1A, RNH1, GBF1, PLXDC2, FBH1, MEF2C, NEDD4, LIN7A, LPAR3, VWA8, MAST1, CYP1B1, MPND, SKIC3, DOCK4, GRK3, SRGAP1, C9orf78, SEMA3D, TMEM175, WDHD1, PPM1H, NAB1, PARS2, SOX5, ALDH6A1, HS6ST3, SRSF8, JOSD2, COA7, SEC14L1, MDGA2, EXOC2, PPP2R5E, PPIP5K2, TBX3, CHSY3, ATF7IP, WASHC3, BECN1, IPO8, SDHB, DUSP18, MEX3A, HSPA4L, SYNJ1, ACACA, PRKCB, TBC1D4, DDN, ARAP1, SCLY, XYLB, ADAMTS3, TSLP, SLC8A1, GALNT14, HSDL2, CACHD1, PPP1R12B, PLS1, ERLIN2, MINDY3, LRP5, HEATR1, TBC1D19, DPP9, TRAPPC11, TUBGCP4, NR6A1, USP44, LAMB1, COL25A1, MLYCD, SFXN3, SLC44A5, DHX37, ANKRD26, WDR59, ARFGEF1, TYRO3, PAQR8, ARHGEF26, MSRB3, MYCBP, CBX7, TCF12, MBOAT2, GANAB, CDK19, WNT5A, ESYT1, BCHE, PDSS2, LRBA, DISP2, CABLES1, ITGA8, ZFYVE21, VDR, SOX2

Column: srep31355-s7.xls-Table_S5-Supplementary_Table_S5_REST-Dependent_genes_induced_in_hypoxia
Caption: Supplementary Table 5
Genes (29): KCNH2, KCNK12, CDK5R2, TMEM179, SLC16A9, TMEM198, CACNA1B, DLGAP3, SLC6A17, KCNC3, PHF21B, ACSL6, GPRIN1, VSTM2L, SLC2A3, MMP24, FBXO41, PCDH10, SCAMP5, TMEM145, FNDC5, GPR153, SYP, OGDHL, FSTL4, SCN3B, GABBR2, KCNB1, BSN

Column: srep31355-s3.xls-Table_S1-Supplementary_Data_1_Genes_repressed_in_Hypoxia
Caption: Supplementary Table 1
Genes (997): FRMD5, DUSP18, VPS52, JUP, N4BP2L2, SAMHD1, NIF3L1, TRMT13, C16orf46, HIBADH, NMNAT1, UBXN8, LEF1, WDR77, TMEM184C, UNC5C, FASTKD2, CGN, DNMT3B, HADH, NDUFB3, DNAJB4, PEX12, VWA8, ABAT, FAM81A, DYM, RTN4IP1, DOCK4, PPP1R7, SNX6, YARS2, RPP40, BLMH, EFR3A, FOXO4, RTN1, TAF15, ALDH1A2, DDN, TTF2, NEURL4, ABCG2, GHDC, LRATD2, ADAMTS3, PRKCB, WDR44, HERC4, ZNF205, HDAC4, TRUB2, PLRG1, GMDS, UBE3D, POGLUT1, DPYD, DEPDC7, IGSF21, MUS81, ZC3H3, NR2F1, TMEM216, MLYCD, HOXB13, FAM241A, AGPS, HPGD, HNRNPA2B1, NIFK, ID3, COLEC12, OXCT1, FAM114A2, TSLIG3A, NEK2, GCDH, KLHL13, FASTKD1, ARID3A, SLC38A10, POLA1, SAMM50, FZD8, FAM120A, NDUFAF1, ATG4C, CACFD1, PEX6, H1-0, STYXL1, BCHE, LMAN2L, PIAS4, ZKSCAN4, CREB5, PPP2R5A, PTPRK, WDHD1, EIF4A2, NKX2-8, DLX5, PARPBP, XRCC1, MRPS31, CHN2, RBM10, MTREX, PTPRG, STK38, CYP2J2, LYRM7, IPO8, ATP5MC1, USP5, POLR1E, BPGM, ELOVL6, ATP10D, CYP1B1, SNX29, PRICKLE3, ADCY9, WSCD1, AMOT, NEMF, OSGEP, NCAM1, SLC44A5, RAD51B, GTF2F2, UNC5B, SSU72, DPAGT1, AUH, B4GALT3, GTF2E2, GPATCH1, KDM6A, USP21, ACTR5, IKBKB, PSME2, TMT1A, TTC5, VIM, INTS5, SKIC3, UTP3, PEX1, MON1A, PIGN, DENND4A, C1QTNF1, HOXC9, CYP2S1, CHTF8, NAB1, GTPBP8, ISG20L2, SNX7, EPB41, TPP2, RHOT1, FERMT2, COPS4, NT5C2, MBOAT2, GPC6, CCT6A, AOPEP, CTR9, SCFD2, TRIM16, UBE3B, NAP1L2, MIPOL1, IFT27, TBX3, POU3F2, NPM3, SUPT3H, ZNF620, C9orf78, AAAS, GEMIN6, SLITRK5, PARS2, TYRO3, TSLP, GCNT1, DSCC1, HMMR, DHX9, GPC2, NSUN6, GJA1, WDR4, IGF2BP2, THAP1, NUP93, FAM149B1, SPOCK3, SYNJ1, WDR46, PABPC4, PHLDB2, FXYD6, NDUFA12, RMDN3, CHST2, MAST1, DYNC1I2, RMND1, CBX7, DFFA, NUP37, BAMBI, HOXA1, ATF6B, SLIT2, MKS1, PLXNA2, PTMS, ARL15, SLC12A9, HEMK1, DAPK1, RSPRY1, POLR1H, WNT5A, TCF7, HOXA9, SYTL4, UGT3A2, EDIL3, PLPP6, EIF3G, GAS1, ARAP1, KIF21A, DHX34, RB1, FDXACB1, NEMP1, RUBCNL, SEC23IP, PFKM, MRPS27, SHB, AHCYL2, ZMYM4, XPO1, PALM3, PPIP5K2, CPAP, TTLL1, AFG2B, NDUFAF7, PRPF6, PKNOX1, WDSUB1, PLPBP, DACH1, SULF2, TEPSIN, ICOSLG, RPS27L, COL4A6, DIP2A, IFT172, HOXB9, SEMA3D, FBXO3, CEP41, TCTN3, HSPA1B, PLPP3, PLCB3, BAG2, EOMES, AHSA1, SPRTN, IFTAP, LPCAT1, ALG6, UHRF2, THAP10, TEP1, PCYT1A, POP5, CA2, THOC1, SECISBP2, WDR59, NR6A1, PUM3, HOXA5, TLN2, CHMP4A, SGO2, RSU1, ZNF703, CUX2, STX8, NDUFB5, DEPP1, SLC35A4, PGD, ABHD3, CMTM8, HEATR1, ACBD7, SMARCA1, COQ3, RNASEH2A, FZD10, EIF2B4, NMNAT2, TRMT1, ZCCHC12, ARHGEF39, NUP35, HSP90AB1, TJP2, NXN, RANBP6, TRIM44, SUOX, THADA, CDC42BPB, LIG3, XYLB, PDE4DIP, NCAPD2, MCTS1, FAF1, PLAA, SLC38A12, RUFY1, PIK3R3, BCAS3, TLE4, LIMA1, PRPF3, PBX1, BTN3A2, WDR3, MINK1, DDX49, ATP8B2, AGFG2, LRCH4, LBX1, PDCD11, EGR1, RGMA, C4orf33, PARP4, MEIS1, SH3BP5, ARHGAP17, TTI1, SRGAP1, RNH1, MED21, CDKAL1, MARS2, SLC35A1, SDAD1, ANXA6, METTL18, MTHFD1, HOXA4, CDC14A, ADSL, PCSK7, CHSY3, TRA2A, MBD1, LZTR1, CRIPT, CHID1, UNC13B, GPATCH4, MCU, HOXD13, GMPR2, USP28, ITSN1, TUSC3, FLOT1, PPP1R12B, KIFAP3, EIF2B3, SNAI2, CNKSR3, GPD1L, SKAP2, NES, CPSF3, AAMDC, MRPL27, PCDH9, LRCH2, GMPR, PLEKHH3, HSD17B11, PHF8, LRP5, BCS1L, MAT2B, CENPM, TPP1, VARS1, ITGA8, IFIT1, SPTLC2, AASS, CHCHD1, NOC2L, MED12, TMEM175, CNTN1, PKP4, BKGD, AMPH, MVB12A, PLCG2, ARFGEF1, DARS2, HLX, TBC1D7, GALNT14, PSMB9, CHCHD10, LUC7L, SLC38A6, MAP2K6, APEX1, RELCH, CABLES1, NEK1, C1GALT1C1, INTS4, CCT4, PRMT5, CCNG1, CCDC22, ELP4, C18orf54, DPP9, PIGK, TRNT1, MET, PPM1J, SERTM1, WHRN, HOXC10, FIG4, HES1, NOL6, XPO5, ABCG1, COL25A1, CHST11, EFEMP1, PTCD3, TCF12, CILP2, TRAPPC9, PLS1, NFS1, CPS1, PLAU, NR2F2, TPM1, SUCLA2, SLC25A20, VPS35L, ETFDH, SHISA2, PPID, KGD4, MYOM2, EED, PPP2R5E, INTS9, PPWD1, MYC, GRWD1, SERPINI1, SEMA3E, OMA1, HHIP, HPSE, ACAD9, ZHX1, ELMOD1, CSE1L, ABHD6, SETDB2, UBE4B, GALNT10, ANKIB1, FOXC1, HSPA4L, KHDRBS3, MAP1A, RNASEL, FITM2, SCLY, PFDN6, AGL, TMEM54, OSBPL10, FGD6, CDIN1, MRPL9, SDF2, EGR3, SLCO4C1, GDPGP1, COG4, QPRT, CCDC61, NOL8, PC, ZBTB17, PPA1, SYT1, NIPAL3, DMAC1, HSD17B4, SFR1, HS6ST3, SMG8, NAGK, SLC10A4, SOX5, TECPR1, MEGF9, AQR, GOLIM4, EHMT1, MAP2K5, PTGR3, COMMD10, MAOA, ZNF75D, MRPL46, NUP43, PAQR8, TPX2, STRBP, RHBDF2, COL4A5, ETNPPL, RRP9, GUCY1B1, ELAC1, OLFML2B, EDEM3, MLX, UTP14A, RPS6KA1, FAH, FOXF2, IQGAP2, NOA1, SP9, REXO2, JUN, ERLIN2, ESCO2, MSRB3, BECN1, PMVK, PHLDB3, METTL2B, CMSS1, MANEA, COL14A1, PAPSS1, LPAR3, EHMT2, WASHC3, CSTF2T, PRKCA, TRAPPC12, VDR, KIAA0513, CINP, WDR91, NECAP1, A4GALT, MSX2, HTATIP2, SYBU, CNNM2, LRBA, TBC1D4, DCAF13, HERC5, RSRC1, SEC14L1, MRPL24, SCRIB, TAMM41, TUBGCP4, CTTNBP2NL, MEX3A, TSPAN7, GPM6A, TM7SF3, HDAC5, CYP26A1, GPAM, MEN1, POLR3B, TM2D3, TCF24, JAKMIP1, TTPAL, BRINP3, PLD1, COPS5, OGDH, ACTR10, IRF3, KIT, MEIOC, TRIP12, COA6, EEFSEC, RTKN2, SMC4, PHF6, CORO1B, STAT2, TBC1D2, KBTBD6, SDHB, MNAT1, AARS2, SLC1A3, GRB14, DNAAF10, EMC2, PXK, TRIB1, SRSF8, NNT, PITPNC1, ATG3, ZFYVE21, ZPR1, HAUS7, WDR12, VPS8, CDK16, GAP43, LARS2, VASP, RRP15, USP44, NOP9, TPMT, GLRX2, ALDH4A1, MINDY3, GNL3L, MAST3, RDX, BBS9, MRM1, PLAT, INTS3, LHFPL6, GTF2H4, KYAT1, MAD1L1, TMBIM4, PDE4A, BORCS5, MDGA2, NOC3L, MRPS17, FRRS1, NMRK1, MRPL16, KCNB2, UBL7, IPO4, PRIM2, ME2, BASP1, PFAS, BANP, KHDC1, USP48, KLRG1, BBS10, TRMT61B, HOXB6, SOX2, FIRRM, DLG1, RNFT1, FTO, TARS2, PDGFC, PDSS2, RAB3C, SLC44A1, MMS19, PLEKHG2, ARMC6, PLXDC2, BOP1, NUDT9, ESYT1, CHEK2, SFXN3, SSBP3, RRP12, SLC25A12, MRPL35, CACHD1, VIPAS39, PPP1R18, PCCA, CDK5, MRPL1, ENDOD1, LRRC49, MICAL1, LAMA4, COL2A1, ALG8, RGL1, QTRT1, DISP2, ZNF503, JOSD2, TMEM260, TAF12, TUFM, NQO2, TLL1, HSPBP1, EYA4, PRKACB, FARS2, DNAJC12, MEF2C, PRKX, NCEH1, KAT2B, SORBS1, SRGAP2, ZNHIT6, LAMC1, HOXC8, CLK2, RFX3, STON1, BZW2, SLC5A6, WNT10B, ADK, TTC14, CCDC86, TNIK, CDK19, LRRTM4, PPA2, FMO4, VPS50, EXOSC5, PBX3, MPND, CYP39A1, METTL13, TMEM126B, GNG7, INTS8, HIBCH, CLPB, CFDP1, HSDL2, IGDCC3, EIF2B1, ICAM3, PHKB, SMARCC2, TMEFF2, KCNT2, ARSK, CACNA1H, ISL1, HIKESHI, G2E3, SLC39A11, CR2, GPR50, CSTB, IFT80, YIPF4, SLMAP, POGZ, CAMK2D, HDAC1, OTUD6B, SLITRK3, PIGM, LFNG, NARS2, SENP7, ACACA, PRORP, MRPS10, PIP4K2A, RAD23A, G6PD, STK10, SOSTDC1, MICU1, VPS41, POLG2, MSRB1, CEPT1, DEPTOR, ADCK1, USO1, HPS3, UBP1, PIF1, TMTC2, LDB2, RBPMS, PHOSPHO1, TP53BP1, TAOK3, UTP25, NR5A2, HSPH1, NMD3, EYA3, SYPL2, GBF1, TBCD, ZDHHC14, ZDHHC2, GMPPA, TLE1, AFG2A, APEH, ANKRD26, ZC3H18, EXOC2, FOSB, RRS1, HECTD3, AVEN, CNTNAP2, NUP160, DCAF11, ALDH6A1, PSMB10, NSMCE1, TALDO1, PLA2G4A, IGF2BP3, ZNF385D, ZIC2, METTL25B, ADSS2, GRHL1, CDIPT, FLAD1, RUVBL1, CAND2, HOXA10, TRMT1L, VSNL1, GRAMD4, STAU2, HELLS, GANAB, GIPC3, RSAD1, SEMA3A, HNRNPH3, TMEM108, LPCAT4, RARS1, ANO10, CDC14B, FBXL18, NCBP1, CCDC71, HOXA11, MAP3K4, MYCBP, MAPRE2, LYPLA2, PKNOX2, ABHD16A, RUMY2, GEMIN5, AP2A2, TRAPPC2, PRPSAP1, CADPS2, USP33, NUDCD1, CAMKMT, ATF7IP, NOL11, RPAP1, DBT, ARHGEF26, TUT7, SLC8A1, CXXC1, KCTD1, ACYP1, LIN7A, L3MBTL2, LACTB, NRXN3, TSHZ1, SUGT1, DPM2, HAND1, ANKS1A, PML, LAMB1, FBH1, PIK3R4, SHQ1, SMOC1, CARD10, CLIC1, TRAPPC11, AMMECR1, ACTA2, STXBP2, ST6GAL1, GNB1L, KDM1B, ABCB7, GPR162, ATAD3B, ICAM5, HOMEZ, GRK3, PPM1H, MMUT, EXOC4, LRRCC1, CHORDC1, HOXC13, ULBP3, FOCAD, GPR176, TBC1D19, MANSC1, FGFR2, OAF, STAT1, EXOSC7, SLC25A23, HOXB2, DHX37, GSTCD, ABCB1, SEC24C, PNPLA6, RIDA, MPV17, COA7, ZP3, NEDD4, KLF15, NOC4L, FCHO1, DHFR2, TRADD, TEX15, RBM19, TTC27, TLE3, RBM45, HEMK2, ZIC3
